Paper: PMC3691184
Gene lists read by software from the paper's tables and supplementary files (Rummagene). Names were converted to human gene symbols, whatever the organism studied; row order is not kept.

Column: pone.0066676.s005.xls-intersecting_genes_list-genesymbol
Caption: target genes of differentially expressed miRNAs, including 87 downregulated mRNAs and 824 upregulated mRNAs (**Table S5**)  Intersecting genes targeted by dysregulated miRNA and encoding dysregulated mRNA. (XLS)  Click here for additional data file
Genes (904): LAMC1 UBE2D3 PLD3 FGF2 CDC27 POLDIP2 APLP2 MCFD2 CA3 DEPP1 GPBP1 CITED2 FKBP10 RNF34 CAPZA2 FXR1 TOP1 TLX3 LAPTM4A NEDD9 MEF2C CORO1C RNF144B TRPC4AP MAP3K3 SUDS3 CLASP1 PCGF2 DDR1 SOX9 SLC24A3 ZBTB44 TNRC6A QKI COL3A1 IRS1 GFAP DPF2 KMT5A VAMP2 RBM3 CCNI HSP90B1 SRPK2 DUS1L PECAM1 BBX MLF2 DNAJB11 PAFAH1B2 CLSTN1 FKBP1A TGFA ABCF1 TMEM123 ASAP2 PHC3 RHOB PAG1 KPNB1 YWHAE SLC2A3 STK10 CDK2AP1 CDV3 DPYD PSMB2 DDX5 HNRNPUL2 M6PR ATP2B4 NDUFA3 JAZF1 NLGN4X CDKN1B RAPH1 PLXNA2 CSNK2A2 OS9 ITGA5 KCNQ1 FKBP9 SPAG9 COL4A4 FSCN1 YTHDC1 ATP2A2 FBXO32 FUBP3 NID2 LMAN1 CLTC GAPDH KLHDC10 APBB3 NBL1 WDR33 RNF216 DNMT1 FBXW2 MED29 RBM38 GTF2I MBD2 SPATS2L MACF1 GHITM JAG1 TAGLN2 CDH5 ATP1B1 TXNIP CDK13 XYLT1 SHISA7 COX5A CD4 SH3GLB1 LDB1 TRARG1 AXL AFF4 MET PDIA6 TEAD1 EIF4A2 RAB3B PRPF38B SORT1 SH3GL1 ITGA3 PRRC1 WNK1 DPYSL2 WASL ZNF624 SURF4 ARF4 RAB1B CSRP1 RHOT2 VCP ADNP UBE2H CEBPB DDIT4 MKLN1 CDK12 CLIP1 TPM3 HNRNPH2 ANKH MCL1 DUSP4 EPAS1 NPEPPS CMTM3 KSR2 PICALM BPNT2 ATXN2L HRH1 PMP22 COL1A1 RAB1A ACTB ARCN1 RPS6KB1 LRIG1 SDCBP COL15A1 BOD1 CDC42SE1 ZNF592 HOXA5 ZMAT3 EIF4G1 TAGLN CTNND2 SRRM2 CRISPLD2 WDR1 MLXIP MYO1E HNRNPUL1 ELAVL3 FMOD DBNL ZC3H11A H3-3A RBBP4 HNRNPA2B1 SHC1 SON LIMCH1 BAZ2A STAT3 MLEC SLC12A4 LRRC52 IER3IP1 PRMT1 ZBTB34 CLMN RBL1 PFDN1 NOTCH2 PRELP COPS6 MORF4L2 DDX3X ARL6IP1 SPCS2 ARIH2 RNFT2 TIMP2 API5 NCOR1 THRSP RAB11B DCAF7 RIPK4 PPP1R12A SLC12A2 HPX PLA2G2F SYN2 PSMB8 GABARAPL2 PFKFB3 RIMBP2 ANGPTL2 UTRN DIAPH1 SPP1 SBDS RBCK1 MIDN PKD1 ZFP36L2 KLF4 CDKN1A CLINT1 CTSB MAP1B CMPK1 COPZ2 NRP2 MYL9 CTNND1 USH1G ASH1L IRF2 SRPRB ETS1 RAPGEF2 AFF1 CCDC92 MAP3K7 PXDN TPM4 SCML4 ILF3 SLC38A2 TXLNA CD276 AARS1 FAF2 AHNAK2 FUS ERGIC1 AP2A1 GLIS1 CNOT6L STK4 PRDX6 PRLHR GSDMA CAP1 STAT5B MYO1C LENG8 ARL6IP5 STRN4 BAZ1B FOSL2 AP3B2 RAB5B BNC2 PLXND1 OSMR TNS4 ARPC5 DRAXIN RDX ZFP36 FZD4 ZEB2 STK38L SMG5 LAMP1 TGFB1 TMEM43 PPP2R1A SKIDA1 CAMKK1 SULF2 CAV2 SRSF6 SPRY4 TAP1 COL5A1 CHMP1B SLC25A37 DDX3Y NCOR2 YWHAQ JUNB CTTN OTUB1 SRPRA DAZAP1 COL4A2 CCN1 MGLL ABL2 PPP6C CBX6 SLC40A1 H3-3B CD163 RAD21 CNOT1 AHR KRT80 ATP2B2 PBX2 RIMKLA ANKRD10 KCNIP1 GLYR1 SMG1 RANBP9 CYBRD1 GANAB ZFHX3 ANKRD34C GNS PTP4A2 KMT2C AAMP KCTD12 TPI1 NPTN TRA2B SMAD3 ZMAT2 DYNC1LI2 DCN SET RER1 SRSF5 OTUD5 CYTH1 DMRT3 NUMA1 FERMT2 PUM1 TMEM165 SNX29 HMGB2 MAPRE1 DKK3 SUMO3 TMEM245 CCND2 CALM3 PSMD7 TMEM109 ACAN GNAI3 ELL2 PPDPF NPLOC4 CSDE1 CYTH2 ANKRD17 RBM25 LMAN2 SNCG NDRG1 ITCH NUDT21 DUSP6 REST SETX PPP1CA PHLDB1 WWP2 SHISA5 PTK2B THRAP3 MXD4 SMURF1 CFL1 LAPTM5 C5orf15 MLLT6 SERPINE1 ACTR1A CDC25B PRELID1 ABLIM1 MSL1 RTN4 KLF6 BTG1 COXFA4 TNFAIP3 TACR1 HMGB1 SUPT6H MMP14 PSAP ARID5B TRAM2 LRP5 NEFM BZW1 CAPNS1 CCDC93 HDLBP SNX3 SEMA5B EIF4H SLC25A4 CANX VCL SSR1 RAB5C NFAT5 GSK3A CMIP CREB1 HSPA8 PEA15 TMBIM1 VCAN GNAI2 GALNT10 HNRNPA1 MATR3 PRKACA NCSTN BNIP3L ADGRD1 HECTD4 COL5A2 LRP1 NDEL1 BHLHE40 MBNL1 ARRDC3 CAPRIN1 MYLK3 CRK OGT ZMIZ2 NXPH1 WARS1 ADD1 KAT2A SNRK NCOA2 IVD PCBP2 HOXC6 IL6ST NUFIP2 RBMS2 GIPC1 MEGF8 FOS TSC22D4 TLK2 ZNF460 TUSC3 NFE2L1 DENND2B NPAS2 SMURF2 MSI2 STIM1 DUSP3 PTPA ITPRID2 B4GALT1 CLCNKA EFHD2 STAU1 ZNFX1 YWHAB TSPAN5 RAB8A CHAC1 AKIRIN2 GPATCH4 LTK WTAP HACD3 UBE2L3 NIBAN2 EHD2 RIC8A CCNI2 SEC23A SPEN TNS3 ADAMTS1 PDPK1 SPOCK1 CTDSP2 TCF4 STX12 CD164 AHCY TCF7L2 TMED9 FOSB JUND POLR1G EIF2AK1 MRC2 MEF2A CACNB4 NRP1 PTEN NID1 CPD ACP1 SIK1 CHD4 MAP4K4 CLVS1 KRTAP4-4 MADD FUT1 GOT2 VAX1 ITGA6 TNS1 FUBP1 TUBA1A TTYH3 DDX42 UBE2R2 MYL12B ETS2 LASP1 FMNL3 CHRM1 AP2B1 CAPZB COG5 CRIM1 SELENOW DPP9 NDST1 LAMA4 ADAM19 ZNF697 PTMS TRIB1 AGFG1 IQSEC1 MTMR10 TMBIM6 GPN1 SLC13A3 GFPT1 RLIM DCAF8 ACTR2 FIBCD1 SFRP4 COL1A2 COL11A2 CIRBP RAI14 GPAT4 UHMK1 FKBP8 PPP2CA SAMD5 P3H2 RAPGEF1 MSN YPEL2 DNAJB1 PIEZO1 BTG2 IER2 FADS6 NXF1 FNDC3B SRSF7 CNBP SFTPB PLA2R1 DDX17 METAP2 POM121C NUCKS1 TPP1 TRIL ELOF1 HSPA5 C11orf58 ITK GIGYF2 SF3B3 TAF15 IGF2BP3 BCL7B POM121 CDK14 PHACTR4 SYT2 SZRD1 CSRNP1 TARDBP ARHGDIA NAP1L1 TRIP12 DEK PRKCSH TM9SF3 TRAM1 MAF FLNB RBPMS MAP7 ITPR2 HABP4 IGFBP4 UBE2Z ATXN1 SLC39A9 PPP1R15B NAPG SECISBP2L LRRFIP1 VOPP1 CTSC ZFAND5 IGSF9B UBE2Q1 OLFML2A PML DUSP1 PDXK PARVA ARHGEF12 PPFIA1 MYADM SYT4 EGR1 CBFB MID2 SCAMP1 TBC1D2B ENG PCYOX1 SRP72 NR3C1 CREBBP IKBKB LARP1 SUN1 TNP1 SREBF2 MAT2A EMP1 SLC2A1 UCK2 PPP6R1 GIT2 RAD23B SRGAP2 TUBB NBR1 LPCAT1 VAT1 ABL1 FBN1 TIMM10B FIGNL2 CPEB4 IGLON5 PAWR PAX3 EPB41L3 SRSF1 ANKRD40 U2AF2 SUB1 ACIN1 EIF3A CHD2 TIPARP CEBPD EMX1 LHFPL3 MFN2 EIF2S2 ARL8A SMARCE1 PPP3CA RBM27 STING1 IQGAP1 HSPG2 GDI1 UBTF PLEKHO2 ECE1 LY6E COL6A3 CCN2 PDLIM5 THBS4 PDGFRB MAP3K11 TGOLN2 HDGF STAC2 EIF4G2 GPR37L1 ECPAS YWHAZ ATP6V1E1 TIMP3 DDX6 CDH11 ENC1 SOCS3 FBLN1 SRSF3 HUWE1 TAOK1 WSB2 CBX5 MBNL2 ENPP1 ASPNAT JAK1 PLXNA1 ATP6V1B2 YAP1 PHC2 ARHGAP17 PDAP1 FGFR2 LITAF XRCC6 FKBP5 CALM1 ANTXR2 ANP32A EMX2 SUSD6 UBE2M H4C5 NDFIP1 HNRNPU PLPPR1 HEXIM1 UBE2G2 YWHAG CCT3 PAIP2 PA2G4 HMGN2 UNC5C SND1 LGALSL GAB4 ELK3 THBS1 IRF1 TRAPPC1 MED13L TRIB2 RCN1 EIF2S3 SLC22A8 ABI3BP FAM168B ZSWIM6 GRINA GRN SASH1 NUP98 ZBTB4 LUC7L3 CDK6 EML4 STK38 SELENON MARCKS PGK1 TMED10 SPTBN1 AHNAK CCR7 CNN2 SGK1 PLEKHH2 UBXN4 MSL2 NCOA4 ACTG1 RNF213 TSC22D3 TMEM248 DLST CFLAR ANXA2 PNRC2 DICER1 PPP1CB DAZAP2 RAB22A TNS2 SNCAIP SKP1 USP25 VPS4A ZYX VAMP8 WBP2 CALR ANGPTL4 PGAM1 EPN1 RAPGEF5 SPIN1 RERE MKNK2 ZBTB38 THY1 YWHAH PTP4A1 MYH9 CCND1 PJA2 ALDH1A3 ULK3 IGFBP5 CTDSP1 NUCB1 BCL2L1 SAFB ANO6 PITPNA MIDEAS DENND2C TNPO1 ATRN ATP9A DGCR2 IVNS1ABP ARHGAP36 GPC6 RAB35 PLEKHA2 NAV2 KRTAP11-1 IGF2R PSMF1 BLOC1S5 ABLIM2 CPEB2 KCNN1 MOG COL4A1 ERC1 SRCAP POLR3D EFCAB14 TENT5A EIF4B ARF3 PHLDA1 RBBP7 SGMS2 SCARA5 GNB1 THBS2 PDS5A WASF2 WSB1 NCAM1 TRPS1

Column: pone.0066676.s004.xls-mRNA_array_result-Gene_Symbol
Caption: 2,214 mRNAs that were upregulated in chordomas relative to the fetal notochords (Figure 2B, **Table S4**)  mRNAs that were differently expressed in chordomas relative to fetal notochords. (XLS)  Click here for additional data file
Genes (2423): DBNL RAB1B ACR MCFD2 NUMA1 KCNK16 RAI14 SRPRA SPAG9 SLC1A7 DAD1 NPLOC4 DENND2B S100A7A UBE2E1 CSNK2A3 ITGA5 PRICKLE1 C11orf96 UQCR11 SFTPA1 IFITM2 COPZ2 EEF1G PAX3 UBE2R2 RPS6 RIPK4 ANTXR2 NEU2 PRKDC MXD4 TMEM50A DAP3 FNDC3B IL32 INTS15 GNS KLK3 MUC7 IFITM3 TBX10 OCSTAMP NCOR1 SCAMP1 PPIB OTUD5 PRRC2C RIMBP3 EP300 SCRN1 KLHL40 SLC13A4 RHOC CXCL1 SRCAP PRPF19 HNRNPC ATXN2L RPS23 DMRT3 VPS39 NOD1 HLA-DMA ITGA3 RAB5C EZR RPL9 LRRC52 CDV3 TIMM10B SDCBP HTR3E KRT18 POTEF MEF2A HSPA8 ARPC1A USP25 TBXT TAPBP PGA3 UBE2L3 RPL7A MSL2 SRSF3 PKD2 ZNF460 RBM25 FOXA3 BTG2 STARD7 SLC9A1 SLFN11 NGRN MAP7 API5 PPP2R1A PGAM1 YAP1 KHDRBS1 ANTXR1 DUSP4 SF3B5 TOX4 TMEM147 PIGT ALDH1A3 ENO1 TRIM22 ARAP1 LGMN RPL34 EFEMP1 NUCLEOLIN GRAPL GDI1 RBM27 P3H2 PDIA6 GPBP1 NR3C1 NACA RBL1 FLNB SGK1 SRSF5 SPEF1 PDXK CAPN12 WTAP BLOC1S5 ZFAND2A USP11 TUG1 C17orf58 AMZ1 PNISR GSDMA H3-5 GUK1 GATD1 HMOX1 TAOK1 XAGE1A BEX3 CEBPB LRTM2 NECAP2 NID2 NAP1L4 TRAM1 HSPA4 KLC1 ACAN GORASP1 NDUFB1 DDX17 STK25 CD74 DMRTC1 ENC1 ACTB DCLK2 LITAF PPP1R12A DNM2 SH3BGRL3 MMP14 RTF2 ENPP1 LTA HSPB8 PLXNB2 PTBP1 LHX9 IAH1 KRTAP9-8 UBTF CAP1 H2BW2 SMURF2 POLR2E COX5B LAMB2 COL5A1 UBE2Z EHD2 CD276 SEPTIN9 TGFB3 FBXO32 S100A6 TUBB TPM4 CLIC4 PARK7 GNB2 UBL5 NARS1 KIAA1191 FLII DLST FBXW2 MELTF HSPA9 SERPINC1 COX6A1 COX8A ARHGDIB OR2T2 TUBG1 DEFA3 MID2 AKR1A1 RTCB MCM7 GALNT10 DUS1L PRKD2 MAT2A YBX3 SYN2 STAC2 EPN1 UBB FAU SULF2 PRDX6 CCR7 EIF3I SFTPD ELAVL3 COL9A2 TMEM72 RSPH6A TMX2 ERGIC3 TAS2R41 PITRM1 TUSC3 FCER1G WBP2 NDEL1 LRP10 DDX23 CLIP1 ABLIM1 RPS17 QKI ZNF587 USH1G WSB2 SEC11A PPP1R14B APLP2 LAMB1 SLC44A1 RAB26 APP ATL3 IVNS1ABP SF3B3 BCAR1 PAWR ITGB4 DRD5 PPP6C SLC52A1 VGLL1 HMGB2 HNRNPK CDC26 PDLIM7 ADCY3 ATP6V1A ATP6V0A1 HCRTR1 MATR3 SLC14A2 DUSP1 TP53I3 ASB10 PDPK1 ZNF425 STT3A UQCRQ ECM1 IKBKB ATP2B4 LYST OSMR GOT2 CSPG4 DHX16 TMSB10 PGK1 S100A7 PSMD7 RPL18 PNRC2 CD164 MYO9B CORO1C FHL1 ATXN1 PRNP UHMK1 FFAR1 UBE2H GFI1B OPTN KIR2DL3 CD4 UFC1 NENF NUDT21 ALDOA TRA2B BTBD16 C5orf24 DDX6 LRIG1 GRINA PLK2 CAV2 RAB6C GTF2F1 XPC ATP5PD TMSB4X ACTR2 UXT UQCRH KRT37 PDLIM4 FAM111A SPANXA2 IL6ST HOXA5 WBP1L PCBP2 PPP6R3 DDX3X EML4 C1S FNDC1 PRPF38B CD163 NDUFS6 OBSCN PRLHR CDH15 FAM171A2 RIPPLY1 IER2 ANXA9 RPL23 CTNNB1 COL5A2 UBE2G2 EMC7 OR5A1 DDR2 TSC22D3 S100A11 PAPSS2 ZFAND5 PICALM CSNK2A2 MAP3K7 CLDN6 STX7 SRRM2 HDGF RPS11 SERPINA9 ILK SET SACK1D BCL7B PUM1 CYP1B1 ADAM19 POM121 MYL6 OGDH NUPR1 OS9 MBD2 EMP2 P4HB OR10G9 MAGED1 TPM1 LAPTM5 LGALS3BP CAPNS1 CATSPER1 PLA2G2F PLD3 UBC GAST IQSEC1 IFI6 RPL7 EEF2 SMTN TAS1R2 H3-3B ATP2B2 STK38 NONO PLOD3 CYB5R3 CLMN WWTR1 CALCA NDST1 ERN2 NPEPPS PALLD MROH6 KLK2 BSX SCML4 HFE OPN1MW MACF1 TMEM230 EFR3A PHC3 TMBIM1 POLR2J3 CT47A1 ATP5MK LTK APOC4 SPATA31A7 KLF10 ACADVL ARGLU1 CALCOCO2 LMNA RPS12 DKK3 TRIP12 RNASE3 FOS IFNGR1 STUB1 ZBED1 SFTPB DDIT4 YBX1 HIPK3 EIF4A1 ZNF620 MGP MOV10 JTB PLIN3 CLVS1 IVD COX7A2 RPL39 ZFP36 LY6G6C CIRBP GABARAPL2 SLC6A5 MMP2 ATP6V1G1 PAPSS1 TPI1 LIMCH1 PPIC EIF4G3 LDLRAD1 NDUFB4 RSL24D1 METAP2 C20orf173 C20orf141 COX7A1 MAP1B KIR2DS1 REEP5 PFDN5 FYN ERH ARHGAP23 SELENON RHOBTB3 POTEE KRTAP5-1 ATP6AP1 ANKH RAB5B PTK2 TMCO1 NCK2 AGXT2 BHLHA15 VAX1 KRT1 FIBCD1 SOX9 XBP1 CD99 SRD5A1 CSAG1 CTNNBL1 FTH1 EIF3K SLC25A4 SEC24B TNFAIP3 MAGEL2 NDUFB10 FAM194C LY6G5C C11orf86 RNASEK UCK2 CRYGA HMGN2 KLF2 IGFBP6 DDOST STX12 RNF213 AKR1B10 RNH1 TNS4 ATP5MJ ZNF835 EIF3H HSPB1 NFKBIA PPP2R2C RPS20 PRPF3 ID1 UBA2 IRS1 FKBP10 DBN1 MBNL1 MAN2C1 DYNLL1 HACD3 MAP4K4 PJA2 FAT1 DST MT1E ASAP2 PYGL COL15A1 CTTN PMP22 NDUFV1 EMX1 ANKRD10 TRAM2 ELOF1 ARPC3 GFAP PKN1 SPRY4 PSG4 CCND2 ID3 H2AC6 EFCAB14 ARHGAP36 RGPD5 NME1 CDC27 SCGB1A1 KCNG4 RPS25 ANKRD34C C1QTNF3 NEDD8 RAD23B LAMTOR1 ZBTB34 PCNP LRRC4C PRM2 ANXA4 THY1 IL13RA1 RPL28 NPC2 MLEC TYMS ARPC1B NRP2 AVPR1B NUDCD3 SMIM14 RFC1 PTMA OR1D5 CSRP1 ATP9A TLR9 PARVA EPB41L3 RPLP1 COL6A3 RPL15 MPLKIP USP17L2 RPL18A OTUB1 SNF8 HLA-DPB1 ABLIM3 SOD1 RHO SLC3A2 MDH1 FGFR2 CNIH1 TALDO1 ACLY DDB1 UBE2Q2 ADAMTS1 NUB1 WDR33 VIM KIR2DL1 YWHAG MBNL2 MADD ANXA7 MATN4 ACP1 TMED9 AKT1 CPTP COL11A2 PHKG1 NOTCH3 CDK13 UBQLN1 LMAN1 FBXO39 CLIC1 RPL8 HNRNPD HTRA1 GPRIN2 KMT2C RPL6 ZC3H15 CCDC124 LAMP1 NIFK NDUFA2 HAX1 FERMT2 EIF4A3 IQGAP1 CHAT MVP EIF3D C22orf42 SBDS TMED10 TXNIP KLF6 CCND1 NR2F2 RPS13 TAX1BP1 ACTA2 ATP1A1 FNDC9 ANKRD36B HTR5A TOMM7 CLPTM1L OR56A3 LONP2 IGFBP1 CD209 PLP2 COXFA4 SYNGR2 MKLN1 TCEA1 ZMYND10 SSB CHMP5 OR2T12 PKD1 PROK1 SLC44A2 NFE2L1 PCGF2 POLR2A DCAF7 PRELP RPL36AL CTSE TGFA FKBP5 GPX4 RACK1 ACIN1 CFLAR KNDC1 FOXO3B EMX2 CERS2 OR2T34 DENND2C KRTAP5-4 HSP90B1 IFI30 ITGB1 ACO2 MYH7B PON2 RPS28 GNG12 FAM20C KCNJ4 MAFB ALDH9A1 TPTE2 BUD31 PSMA6 KDM5D PIEZO1 AHNAK2 ATF5 RBM14 DGKA DAP NDUFA11 SNRK SEC24D TEKT2 SHISA5 CREB3L2 SRPRB HMGB1 GP1BB FKBP9 CRISPLD2 SLC12A2 SPRR4 TNPO1 SPARC KRTAP5-5 HLA-DRB3 ATOH1 GLRX5 POLR3D GNAS XYLT1 SLC2A3 CELA2B KRT8 HBM ARF4 SMARCE1 RPL5 GPHB5 HLA-B TTR KIR2DS2 RPL35 SUPT5H CDK2AP1 FGF2 CRIP2 EID1 KIF2B MAGED2 CAPZB CAPRIN1 BAG6 LCE5A MUC6 SDC2 IZUMO1R OR51M1 RCN1 RPS2 THBS1 MRPL24 ATP5F1B SRGAP2 CRIM1 CTNND1 WDR83OS SKAP2 AMFR ECRG4 WASF2 CLCNKA NDUFS1 TNP1 GFPT2 EPAS1 SEC31A FAM120B TUBB4B VAT1 MESD SLC24A3 GHITM GPR179 RTN4 PHLDB1 C6orf15 SLC4A11 ALDH18A1 MED13L LAMA4 DOCK6 IFNA1 SLC38A2 SAMD5 SMPDL3B FBL OR2T3 PRDX5 FOSB TSPAN4 CYTH1 POLR2L INPPL1 SNCG APOL1 GTF3C1 DDR1 DOCK5 HLA-C LSM14A FOSL2 HRH1 MED29 SCARA5 SQSTM1 RER1 KNCN TECTA KRTAP4-2 EMP1 KRTAP4-9 RAPGEF1 RAB11B CRYAB PAG1 SLC40A1 MICOS10 TANC1 TMEM245 MRPL51 DRAP1 COLGALT1 CCL2 MIDEAS BRI3 COX7C TUFM INSC GPATCH4 LCN12 ZMAT2 PPP1R1A SPG21 RALY DAZAP1 NCKAP1 SEC23A ERAP1 PCOLCE ZMIZ2 MYH9 PRRC2B GXYLT2 BGN SHOX TMEM214 PRM1 ELOVL5 RPL29 MRPS18A HSPG2 COPG1 SLC25A3 RAPGEF5 NAPA RND3 OPN1MW2 SULT1A3 DICER1 TLE5 SZRD1 GEM NEURL2 RTL8C MFF ATP6V0D1 SNX29 ATF6 RAB7A DEPP1 GIGYF2 SPIN1 HABP4 LAP3 NEURL1 HBG1 C19orf33 CHD8 TUBA1C ECE1 SLC25A41 PSAP TCF25 PAIP2 ZBTB44 NAP1L1 GPI KRTAP4-1 CKS1B CTSD LAPTM4B FKBP8 IK PROKR2 CGB7 MRPL28 EIF3A THRSP PRR21 CSRNP1 CLTB SIPA1 EIF1 TM4SF1 NDUFA6 NCOR2 RNF181 INF2 SH3GLB1 EEF1A1 TTLL8 PRRC1 HMX3 LVRN SKP1 ANXA5 ETS1 KAZN BRD2 RPS14 SUGP2 PROKR1 RPS16 DENND3 HOXC6 LASP1 SSRP1 WDR93 NRBP1 SEZ6 ARRDC3 SYT4 ATP5MF CIAO2B DUSP3 MAN2B1 PRODH2 IGSF9B PIGR VCAN BPIFB3 OR7C2 FSCN2 PLXNA2 HSF4 ITCH TBC1D9B KIR2DS4 APOBEC3C SNX3 CSNK1E RAPH1 GSTP1 MT2A DNMT1 HLA-DRA RPL30 CITED2 FLOT1 LRPAP1 MCL1 HSBP1 NOMO3 PRKCSH HNRNPU EDN2 SPATA25 WDFY1 XPA EIF2S3 AIP CTSC PTPRK APBB3 MYO1E ABL1 MYLK3 CMTM3 SLIRP SORBS3 CDH5 RBM39 ZNF648 COL4A1 TCF4 FIBP GADD45A ZFHX3 DGAT2 PRKAR1A HLA-G MIF OAZ2 CBFB RPS7 ARPC5 PRDX1 EIF2S2 UQCRC2 SMARCC2 YTHDC1 TRIB1 RPL37A AP2B1 GABARAP RANBP9 DDAH2 FN1 MRFAP1 TRARG1 GLG1 RPL36 SLC25A37 HES3 ARMCX3 CCT3 ARL6IP5 KRT80 LTBP2 G3BP1 NOP53 EFEMP2 CTSL ARIH2 CAMKK1 RSRC2 MDH2 GNAI3 TM9SF3 REST ZNF697 COPA TAS1R1 IER3IP1 ARCN1 RPSA IFI35 NCSTN UBA1 SEC61G OSBP MFN2 SPATS2L RPL31 BHLHE40 LILRA1 ARHGAP17 YPEL2 CCT5 LRRC37A2 PRELID1 UBA52 NFAT5 CAST ARRDC1 SNW1 KAT2A PAFAH1B2 TPT1 PPDPF TRIM28 SREBF2 SLFNL1 SON HSPA5 HLA-A EEF1B2 TRIB2 MRPL32 POM121C PML SNRNP200 ZNF207 ZYX RGPD6 MAGEB3 MAP1LC3B2 CALM1 ULK3 TAP1 FAM156A PPFIBP1 GPC6 RASL11B CAV1 CERS6 KRTAP5-11 MYO1C FKBP1A SMURF1 CAPZA2 SF3B2 RAB3B PPP2CB JUN MAP3K3 SMIM7 RNF34 C1R PARP4 KCNA10 SLC6A18 VKORC1 RABEP1 RERE CCDC70 LRP1 TSPAN3 PSPH OAZ1 DCD SLC13A3 STAT1 TNFRSF12A VPS41 VKORC1L1 TKT ROCK2 SECISBP2L KMT2E LMAN2 C4A ARF1 FAM120A CAPG RIMBP2 FAM90A1 LOC400499 ABI3BP ARHGAP1 GLIS1 EFHD2 TCF7L2 STAT2 CPEB2 NOBOX FBXL22 PTTG1IP SPOCK1 ARHGDIA SASH1 GPR101 RBP2 SFPQ NUDT4B JAK1 SRSF9 TEAD1 EIF3B TBC1D2B ELOC YKT6 RAB10 LGR6 TRIR KAT5 KLF4 DSTN PGA4 SERINC1 PPIAL4A PPP1CC CES1 RAB8A TNFAIP2 ID2 CTBP1 FIS1 DHRS3 TXLNA FMOD RBM38 CDK12 MBD3L5 TSC22D4 THBS2 PRAMEF17 BRD7 ERGIC1 CHD2 SEPTIN11 DR1 CTNND2 ECPAS DDX42 SPTBN1 GPNMB ZPR1 PPP3CA OR5C1 SHISA7 SLC44A4 CD81 FAM32A RAPGEF2 MRPL45 SSNA1 CHMP2A DDA1 SELENOT EIF3L BET1L ZFP36L2 DDX3Y SUMF2 FRG2 PEA15 SLC22A8 GATD3 IL22RA1 ALCAM JUNB RHOT2 ERV3-1 LRRC37A3 PRUNE2 H4C11 ASTN1 CRACR2A HBD HSFX1 RPL11 B4GALT1 RBMS2 ELL2 DNAJB1 GTF2I RPN1 NLGN4X FRMD6 CAPZA1 KRTAP5-6 RRAS TMED4 OR4D10 TLX3 DPYSL2 RAB19 RNF144B SF3B1 CACNB4 GSK3A TUBA1A KRTAP10-7 ESYT2 TENT5A YIF1A PRKACA PPP1CA ITK ABLIM2 CLU GABRA5 OR2F1 UGP2 YWHAE CTNNA1 NUFIP2 HSP90AB1 CLSTN1 FLRT2 SMAD3 SDHAF2 NEFM SPP1 OR5AR1 HNRNPM VPS72 STAT5B RPL19 SUMO3 ILF3 CMPK1 WDR6 NRP1 PIGY GPR183 MTCH2 H1-2 SLC1A6 NPSR1 COG5 HCST VWF CRYBB3 STRN4 SARAF CAMK2A LHFPL3 SRP14 C1QA PRSS23 PSMB8 CEBPD UQCRFS1 ZNF765 LCP1 BTN3A1 CKAP5 RPL36A CD52 RBBP4 CCDC80 M6PR PRSS37 AXL TSPAN7 COL6A2 XRCC6 CD14 RPN2 ZDHHC5 GOLM1 PDIA4 HNRNPF PLEKHO2 CNDP2 KRT76 VCL SMG1 TOP1 RAPSN SLC2A1 TGFB1 CDH11 KLHL33 LY6E ASB18 BNC2 PPP6R1 HPX PDS5A FNBP1 TRIM44 C5orf15 ZNF841 SMR3A C16orf89 TRPC4AP KIR3DL3 DMRTB1 PLPPR1 OR10H1 TLN1 SUPT6H BLTP2 OLFML2A TRMT112 DDX5 YWHAB PHLDA1 RBM3 FAM47A EXT1 ATP6AP2 TMEM248 KIAA0513 PSMB3 TRIM8 KCNN1 PSORS1C1 LTBR OR2T35 HINT1 ADAR SLC12A7 GPX2 NEDD9 MTMR10 COL4A2 CALD1 MFGE8 HNRNPH1 AP1M1 SF3B6 FUT1 UBE2Q1 CCN2 SEC63 SERPINF1 IFNL2 FOXD1 ASAH1 GOLIM4 HEYL GDA PDIA3 LARP1 GRHPR FTL MAP3K11 CXCL14 IL36A DDIT4L JUND CFAP74 DAZAP2 APOC3 MCM5 PLTP MGRN1 XPNPEP2 ATP6V0E1 FSTL1 RPL23A WDR26 MUC12 MTREX EMP3 MZT2A CLASP1 PRPF6 MORF4L1 COX4I1 PSMC2 CXCR4 VAMP8 CREB1 TRPM5 IRF2 SFRP4 TIMP4 ZBTB38 ELK3 DPP9 TEX2 PSMD8 GLTPD2 CD99L2 RPS5 PSMB7 SLC34A1 RPS29 APOA2 KLHDC10 DBI PPP2CA DCN RPL13A EZHIP BLVRB TLK2 ANXA1 FCGR2C MET RPS15A RBPMS RAB35 LRRFIP1 NPBWR2 PFN1 MORF4L2 MYH6 LRRC18 CD63 KRT19 CCT7 FBLN1 NOSIP NPTN CCDC92 KRT6C NXPH1 FAM168B BACC1 SUB1 PPP1R15B CTDSP2 TMEM123 PFKFB3 KIDINS220 TUBB2A RPL41 HLA-DRB4 SGMS2 SIGLEC6 CHD4 TAF15 NBR1 NNMT SCARB2 GMFG ZEB2 APOBEC3A SRP9 SRSF1 KCNJ15 CBX6 NUP98 BRK1 KIR3DL1 NIBAN2 MDM2 MYADM MLF2 TGM6 AKAP8L BAZ1B MRPL49 AHSA1 HSDL1 TMEM59 RPS9 CST3 ADRA1D CAPN1 SIRPB2 CFAP92 NHERF4 DGCR2 NOP56 TNFRSF1A NAGK RSU1 UBXN4 TNS1 DDX56 XRCC5 THSD4 ARL6IP1 RGS2 CYP2A7 FAF2 COL3A1 AEBP1 GPBP1L1 PPIA CSF1R TFF3 LAPTM4A RPL17 ATP2A2 PSMC4 SOD2 GNB1 TNS3 SF3A1 TCEAL4 HLA-E BTG1 SAR1A LAMC1 IGFBP4 COX6C DNAJB11 EEF1D SPRR1B SNRPN PLA2R1 WASHC2C AHR KRTAP23-1 MUCL3 KIAA0930 NSD3 CNOT1 ZNF804A PCYOX1 BCL2L1 NPAS2 IER3 STX4 TEX13B PFDN1 RPL38 TBC1D8 IL23A REN SURF4 EWSR1 ZC3H11A CALR CCZ1 AAMP C12orf57 RNF130 YWHAZ YWHAH ADD1 BRAF TMEM258 HNRNPH2 ZNF778 SERPINA4 PABPC1 DLK1 DPYD VOPP1 SELENOW BAX TLX1 LY9 APOD PTMS KIR2DL4 DPF2 DEFB108B SART1 RTN4R TIMP1 NPIPB3 PSMF1 RNF151 SYNE4 RARS1 VPS35 LENG8 HNRNPR RNFT2 NCOA4 SPTLC3 COL1A2 TGFBI TAGLN ENG MPP1 RPS26 UBE2M ID4 THRAP3 OBP2B NSUN2 B2M PPP1R3C GALNT11 SSBP1 CLTA DDT MSI2 ACTN4 SFTA2 KIF5B AGRN CLINT1 SFSWAP GPAT4 KIR3DS1 EIF3G RNASE1 H2AC20 RPS19 RPLP0 TSPYL1 NDUFB7 SNU13 MGAT5 CA3 PLXDC2 HNRNPA0 LYZ HMOX2 ACOT9 RIIAD1 NOP58 CFAP276 CKB RPS27A MRC2 SAP18 PDLIM1 CIZ1 CMTR1 ADGRD1 BAZ2A ERVW-1 H1-4 AKIRIN2 CCR6 GAS6 EGR1 CDC25B STAB1 DCTN2 PHKB CNN3 FUBP1 NOTCH2 MLLT6 HNRNPA2B1 RPL26 KRTAP4-11 RAB2A THBD FUBP3 POMZP3 ITGB5 TUFT1 PRAMEF7 CCNI STIM1 C1QB SERPINB1 CYTH2 PPFIA1 SLC25A6 ADAMTSL4 STAT3 TIPARP RPL21 STK4 RBBP7 FANCD2OS NUCKS1 CTDSP1 KSR2 RAD23A TPM3 GNAI2 RAB1A SRSF6 SLC15A4 AHCY HDLBP CDC37 RBMX TBX19 LGALSL CCN1 OR52W1 HNRNPA1 PCBP1 SAFB NDUFA1 ACTR3 TACR1 POLDIP2 CD109 TAGLN2 PSMC1 CYC1 OTOP2 RBCK1 CPAMD8 USP7 PDLIM5 NDUFA3 CTSZ TBCA PLXND1 CBX5 PSMD11 CD46 HNRNPAB GAPDH RPS3A NAV2 NUDC NINJ1 PTPA OXA1L KARS1 RHOB DENND5A RAD21 PFDN2 RHBG RCN3 CRABP2 RPL27 SIGLEC14 DYNLT1 UAP1 CAPN2 UQCRC1 PSMC5 RPS21 CREG1 KRTAP4-4 PEPD HSP90AA1 TIMP3 SRP72 CYBRD1 SSR1 TMA7 SELENOS IL3RA BTBD1 TUBA1B DUX4 PTP4A2 HMCN2 STK10 SORT1 VCP HERPUD1 ANXA6 CXCL5 NT5E AP3B2 GIPC1 SYT2 SERPING1 CFB GGT1 TMEM109 CDK14 RPLP2 MLXIP PTEN GABRR2 VMP1 COX14 YY1AP1 CCKAR ARPC2 AP1B1 CCDC93 TRIM16 CPQ SLC39A1 XPO6 EPS8 KDM5B PSME1 CCDC47 MTSS2 GM2A EIF4B BOLA3 TACR2 COX6B1 TRH C1QC SPEN TNS2 AARS1 SAT1 R3HDM4 CDC42BPB GSTK1 F13A1 CPEB4 SNX9 HNRNPL TES SPATA3 IDS KCNIP1 ITGAV MYC OR10Q1 SETX HNRNPDL ATP6V0C HABP2 PHB2 PKP3 LGI3 MARCKS BOD1 ARHGEF12 USF1 PECAM1 SKIDA1 HEXA RPS24 PNN STOM GAGE12I ANO6 UBAP2L SCAMP2 ROMO1 FXR1 TMEM165 TMED2 NHP2 TTYH3 CNOT6L NAPG KRTAP11-1 FZD4 MC5R COL6A1 CAVIN1 SS18 KCTD12 PLEKHA2 EIF4A2 GUSB AP2M1 OR10S1 CD59 RPL10 S100A14 NUCB1 RPS6KB1 LTBP3 HUWE1 ATP5F1A BPNT2 LDHA S100A4 TTLL9 TARDBP SRP68 RTRAF SNAI2 IFITM1 AP2A1 CRYBA4 RRM2 PIMREG CMIP MYOF COPE CHMP1B FSCN1 TREX2 PTP4A1 GPR37L1 PEBP1 FITM1 ARF3 POSTN H2AC18 ALOX12B SEPTIN8 EIF3C CSDE1 RNF216 GSN SPRR1A ATP6V1B2 FBN1 ATRN CHCHD2 PSMB5 CTSA STING1 RARRES2 UTRN TRIM13 NBL1 H2BW1 DUSP6 WNK1 ATP5PO FBXO7 DMBT1 DYNC1H1 CLPTM1 EIF4H CLK1 ZC3H7A SUMO2 DEK CA12 EIF4G1 PXDC1 NDUFA13 NXF1 KCNQ1 RPL27A CDKN1A POGLUT3 ARSL ATP5F1E RAB22A PTK2B ZNF624 ATP6V1E1 MYL7 NID1 SESN3 EHD3 PDLIM3 LPCAT1 RPS15 OR52R1 MT1HL1 U2AF2 STAU1 PRR20A ATP5ME TMEM43 ATP5F1C C9orf78 HNRNPUL1 CTSB GPN1 ITPR2 C20orf204 LCN8 NCAM1 CANX AHNAK RHEB CHAC1 MPC1 AP3D1 YPEL5 VAMP2 PSMB1 DYNC1LI2 ZMAT3 PRRC2A GLYR1 SUN1 FLNA LUC7L2 PHPT1 BUD23 MIDN PDE6B BMS1 ANAPC1 PLXNA1 SHC1 AFF4 MGLL PSMA7 ADNP IRF1 PAGE5 A2M PDGFRB ANKRD33 PHACTR4 SIK1 RHOA OR10P1 NR4A1 PLEKHB2 TAF7 RPL3 KRTAP10-9 EPX PBX2 CD44 C12orf75 DAPK3 PKM SLC39A9 CCAR1 MC3R MRPS21 COL1A1 KRTAP10-10 HCLS1 PPOX SERPINE2 SMG5 CDC42SE1 PTPN1 YIPF3 SUSD6 TIMP2 ERC1 RAB38 PLEC DNAJC7 ARL8A ILF2 SLC32A1 VPS11 SMARCA4 ARL2BP MAF FIGNL2 LUC7L3 UBE2D3 POLR2J2 PELO GAGE12B H3-3A KDELR2 CD68 ATP5MG ABL2 IGFBP5 CNN2 H4C5 TSPAN5 RPL12 GPR50 WDR38 CYP4A22 CLTC AGFG1 PABPN1 FXYD5 GAGE12G KDELR1 UBE2S RPS27 PRMT1 TEX13A DDX24 NDFIP1 WDR1 ADIRF SNCAIP ASH1L TCIRG1 MEF2C MMP9 WWP2 RLIM GFPT1 RPS18 GP9 RPS4Y1 MAPRE1 ZMIZ1 JAG1 TNXB RAD50 SND1 WASHC2A HEXB CDHR4 ABCF1 RPL35A OR2T33 ALDOB OGT STK38L KRTAP10-11 LDB1 ITGA6 SERINC3 LGALS3 RIMKLA TNRC6A ZBTB4 SOCS3 COX5A PA2G4 ATRAID CPD FUS ANKRD17 ANP32A PRR13 MRPS7 TRIO MEGF8 SERPINE1 HNRNPUL2 CALM3 C11orf58 PITHD1 UBXN6 EDF1 ASPNAT EPHX1 FGL2 TBCB FADS6 TRPS1 GLUL CT47A10 ARHGAP35 SRSF4 MKNK2 DOCK11 SERPINH1 TPP1 TPD52L2 EXOC1 RILPL1 ABCC8 CNBP UBE2F LRP5 BOLA2 SUDS3 RPL24 TRIL GPR152 COPS6 GRN ITPRID2 BZW1 SEC61A1 CYFIP1 IGFBP7 FRG2B PSME2 NAXE BNIP3L JAZF1 POLR1G SEMA5B PSMB2 TNPO2 YWHAQ EIF5AL1 SLC6A3 NDUFAB1 HLA-DPA1 SNRPD2 SPATS1 SPRR2G CCNI2 PPP1CB FAM50A ANGPTL4 TBX6 OR2AT4 ANP32B E2F4 TMEM259 SEC16A MRPL20 GANAB OLFML2B CILP2 ACTR1A SH3GL1 ZNF169 HECTD4 ITPR3 ZNF592 CD151 PHC2 THBS4 TMBIM6 LARS1 DYNLRB1 CDK6 MYL9 IGF2R MRGPRX3 PPP1R15A CD9 PGA5 CTSK RPS8 MSL1 MOG TECR SRGN S100A10 DNAI2 SPTAN1 H4C3 ACTN1 ITM2B EMC3 DCAF8 TAP2 TNFRSF10B EHD4 CD24 LTAP1 CFL1 CYP2F1 RPS10 NDRG1 DRAXIN ALYREF ZNF552 CAP2 PLEKHH2 SURF1 COPB2 LSM7 NOP10 RPS3 MGST3 WARS1 EIF2AK1 LGALS1 RAC1 TRAPPC1 CDT1 STRAP ANXA2 EIF4G2 FAM124B ETS2 NDUFS2 CSTB ZSWIM6 VPS28 H4C12 PIAS1 ANKRD40 AFF1 CCDC13 QRICH1 MYL12B KRTAP5-2 ALOX15B MRPL33 PITPNA APOE SH3GLB2 ENDOG FGF23 TXN EIF4E2 RNF10 SLC12A4 GAB4 PRPS1 ATP1B1 MYDGF GIT2 HLA-F IGLON5 PAF1 PPL CITED1 GCN1 WASL ATOX1 ARID5B SSR4 NDUFS5 CHRDL2 OR1I1 NDUFV2 MSN FMNL3 KMT5A OR10H3 RNF114 HADHA TCP1 CRK SPCS2 EPB41L2 GDI2 RAB13 COL4A4 VPS4A CREBBP RPS4X KRTAP4-7 SRSF7 ACTG1 IGF2BP3 YIPF5 DDB2 PERP HEXIM1 CDKN1B GTF3A PDAP1 PRPF8 KRTAP4-12 SPARCL1 DIAPH1 TGOLN2 TRA2A CSNK2B BBX C7orf57 ZNFX1 RPL14 KDM3B AQP7 IGFBP2 PXDN RIC8A PSMB4 RDX LUM AURKC CLRN2 PWP1 ANGPTL2 UNC5C CDK5RAP3 KPNB1 NCOA2 SRPK2 WSB1 ZFR CHRM1 SPON2
